Paper: PMC12199618
Source: Rummagene, which extracts columns of genes from supplementary tables. Genes are given as human symbols even where the study used another organism, and not in the table's order.

Column: sxae063_suppl_supplementary_table_s1.xls-Sheet1-gene
Genes (146): PTGES, GLRX, ATP5F1C, ATP5PF, RPS20, DCN, MYL12B, FTL, ATF4, LUM, TPM2, CXCL6, COL1A2, RPL23A, NDUFAF8, SERPINE2, LOXL1, ATP5F1A, CXCL12, TGFBI, CRIP2, ATP5IF1, SELENOF, NQO1, ATP5MK, RPS17, KRT19, HTRA1, AK1, FOS, GALNT1, KRT8, COL6A2, ELOC, ATP5F1E, POSTN, GREM1, ANKRD1, CXCL8, LTBP2, RPL13A, NOP53, NUPR1, ATP5PD, RPL31, ACTA2, FNDC1, RACK1, RPS10, SELENOW, ARF4, IGFBP7, COL1A1, TXN, NPC2, UCHL1, GJA1, GPX1, FTH1, COMP, BGN, IGFBP3, ATP5PB, SRGN, COPS9, VCAM1, ATP5MJ, SUGCT, ATP5MF, CTSD, DDIT4, IGFBP2, MFAP5, UBE2C, SELENOM, COL12A1, THBS2, FLG, STMP1, ATP5MC2, MT-ND2, MMP24OS, ATP5F1D, TNC, FHL2, COL6A3, ITGBL1, ACTB, ATP5ME, ALDOA, ATP5MC1, SPARC, FGF7, ENG, MFGE8, ITGA11, ELN, PLPP3, ATP5MG, ATP5PO, RPL7, METTL26, MMP2, NPPB, IGFBP4, COL5A1, PENK, TRIR, HLA-A, MLLT11, CAVIN1, UBE2T, CAVIN3, ANXA1, ATP5F1B, ATP5MC3, BEX3, MYL12A, CYTL1, FN1, TFPI2, ELOB, COL6A1, CXCL1, PLAC9, CRYAB, TCEAL9, H4C3, KRT18, IGFBP6, COL8A1, TMSB4X, ISLR, PCOLCE, JPT1, PDGFRB, MAP1LC3B, SELENOH, LRP1, RTL8C, SELENOS, IL1B, CYP1B1, CKS2, ACTG2, RTRAF

Column: sxae063_suppl_supplementary_table_s2.xls-Module-gene_name
Genes (1655): LMO4, SLC7A11, TNFAIP3, NPTX1, MT1B, SNRNP40, H1-4, FLT1, FTL, SYNPO2L, SVBP, DUSP5, NAV2, GIMAP7, NXT1, DNAAF6, BUD23, NDNF, ZWINT, BDNF, CDKN2A, CLMB, NPR3, HACD1, POLR2J3, GDF6, CIP2A, IER5L, PPP1R3C, RETREG2, DHRS2, ATP5MC2, MKX, SLMAP, IL24, GUCA1A, SMC4, RPS25, INKA2, PCDH10, TINAGL1, ID2, WNT5B, SORBS2, CCND2, OGFRL1, TMSB4X, NSG1, BDKRB1, RPS23, TPD52, SLC20A1, PCBD1, CABP1, S100A10, RHOB, NCAPG, VEGFC, SNRPF, TMPRSS11E, NOCT, FBXO2, FGD4, BUB1, CCL3, NREP, OSTC, TPD52L1, MMP13, PRSS3, AJAP1, KRTAP7-1, TOP2A, NPPC, P4HA1, PLPP1, FBLN2, ZNF503, DHCR24, MND1, ZNF703, FOS, TFPI2, TSC22D3, ETFRF1, DUT, VSTM2B, BICC1, MYF6, SOCS2, HMGCS1, GABBR2, MT3, GAS6, SCUBE3, TDRD12, CDCP1, MYCT1, WNT7B, PGK1, ISG15, PSG7, ULBP2, PTTG1, DACT1, RRM2, UNC5B, HEG1, HTR2A, PPIC, PCNX4, HELLS, CCND1, FBXO32, NFKBIZ, CKB, RTL8C, MDFI, HTR1F, TREM1, H2AC12, NECTIN2, SGO2, TCAF1, PCDH9, ITIH5, IER3, ERICH3, TENM2, CSRP1, MACO1, WAPL, FAM234A, SULT1E1, DEPDC1, DUSP2, SEMA7A, CENPA, LDB2, SPC25, FAM180A, MESD, HAS1, MELK, PLA2G2A, TCF21, PLPP3, UFD1, RDH10, HIKESHI, PHLDA1, ANKRD40CL, BORCS7, KCTD4, CFAP97, MX2, HBG2, CACNG8, BEX3, DPT, INAFM1, EGF, HBA2, NTF3, SYNPO2, RASIP1, COL10A1, INHBB, IAH1, DCN, CCDC80, PDLIM3, FRMD6, CHIC2, PTHLH, TGIF1, UTP11, CDC6, RSPO3, GAS2L3, COL6A1, PTPRS, ENTPD1, SQOR, LDLR, ADAMTS2, SLC28A2, TTK, IGFBP4, H1-0, ASPM, REXO2, DAD1, ODC1, TXNIP, ID1, CDH11, MARCKSL1, SRGN, TUBB2A, HPF1, IL1A, PLCB4, CCPG1, VIP, FABP4, TNFSF15, TIMP3, NEK10, RND3, CDK1, TACC3, HMGB2, NDUFB5, ARHGAP11A, ZPR1, ITGA7, TXN, TDO2, KRT14, COBLL1, MT1E, COL6A3, NFKBIA, ODAPH, CTRB2, MIS18BP1, CSNK2B, LCP1, ITGBL1, EPDR1, TCEAL7, RIPOR1, TLCD2, GRAMD2B, HSPE1, BNIP3, SUMO1, H2AC11, KCNK15, LIPA, DENND2A, MMP10, SESN3, UQCC3, IGF2, MYBL1, RCC1L, RTRAF, TSLP, ZNF804A, ELOB, CYTL1, COL12A1, P4HA3, CDT1, CTSK, MMP23B, SEC61G, MGARP, BCL2A1, NUP58, MMP1, RPL31, ATP2B4, LGALS3, GPRC5A, TRIM55, ALDOA, H2AX, KIF18A, WFDC1, ILF2, PRAC1, REN, NUSAP1, ATP5PB, COL4A1, EPB41L3, SERPINE2, SPANXN4, CCN1, CDC20, SELENON, FAM20A, FGF9, SNX3, PCLAF, SPART, DHRS9, TSPAN8, HERPUD1, GPC5, ADRA2A, KRTDAP, KCNN4, IFI27, DUSP4, KRT8, SCX, STEAP1, MKI67, DIAPH3, FLYWCH2, PNMA2, SELENOF, SFRP4, ENC1, CRYAB, KRTAP19-3, ASNS, VAMP8, SGK1, RBM46, IL17RB, MCM3, NIPSNAP2, KRT19, CDC45, NCBP3, VDAC2, ATP5MJ, DEGS1, TMEM158, PIEZO2, NEK2, CRISPLD2, TGM2, SERPINB2, UBE2C, TMEM47, FHL2, SAT1, PTGER1, HACD3, ST6GALNAC6, SCN11A, SLIT1, DLGAP5, CADM1, LTBP2, TOMM70, C3, PODNL1, KLF2, DBI, STN1, PKMYT1, CYSLTR2, SPP1, TEX30, MYDGF, HSPA1B, NEGR1, BEX4, KRTAP1-3, MCRIP1, IL7R, UACA, SPARC, LXN, ITGA6, IFITM10, CSRP2, GPR158, FAM111B, HTATIP2, HSPB1, SIM2, LHFPL6, KGD4, MRPL57, HBEGF, RGS7BP, AADAC, SOD2, SOX4, KLF4, IGFBP7, CES1, PCOLCE, CENPF, GSTT2B, FGF7, SUMO2, MYADM, GAL, SEC61B, HLA-DRB1, SIX1, SEC11C, HBM, KDELR1, PFDN2, NOP10, ITGA1, TMEM121B, ACTG2, FAM9C, HLA-DMA, CYP26B1, TROAP, CNOT9, TMEM233, RARRES2, MLLT1, LTBP1, EPPK1, NR4A1, FOSL1, NEFL, PGF, COLEC12, PSMB2, MMP3, JUNB, SORCS3, CNDP1, SPON2, GNLY, EFEMP1, LYPLA1, SAA1, TIGAR, REX1BD, TNFRSF12A, VGF, LGMN, IFIT2, GDF10, PRSS35, STMN1, GLIPR1, RGCC, CCL3L1, SMIM3, CD274, HAPLN3, H1-5, PSAT1, NRDC, S100A8, CXCL5, NCKAP5, ATAD2, KRT1, ANLN, DPP4, CSF2, CRABP2, ADIPOR1, COPZ2, UQCRH, UBE2S, ASPN, SPCS1, KRT23, SARAF, TSPAN13, EPHX1, FGFR2, ARPC3, GJA1, SACK1D, GABARAPL2, WNT5A, SCO2, DSP, LSP1, FST, VGLL3, GPC4, RAB5IF, VASP, RTBDN, CD82, CYB5A, RGMB, FRY, C4orf54, IGFBP1, SMURF2, COMP, SDF2, CENPW, TNFRSF11B, PRR9, DYNLT3, ID3, HSPA1A, RNF222, COL15A1, TENT5A, ECT2, SERPINB7, PTGES, LKAAEAR1, STXBP6, FDPS, NDUFB4, PELO, SCD, RCN1, DSC3, MMP12, CDH6, HSPB7, C12orf75, ITGA2, AIPL1, AKR1C1, TPRKB, BORCS8, OLFML2A, GAP43, RCAN1, CEMIP, APOA1, PSRC1, AREG, MRPL13, IGFBP2, OGA, PIGR, DKK1, ERRFI1, ANGPTL4, HAS3, CA3, CENPK, DDIT4L, CAV2, CLSPN, COL21A1, TIMP1, VPS26C, SMOC1, SSPN, MAP3K20, RAB29, PTGIS, MTLN, PRDX4, LOX, TNNT1, CITED2, AGR2, MKKS, GPAT4, FABP5, GNG11, GALNT6, C5orf46, RXYLT1, CCNQ, SLC14A1, HSD17B6, CDCA8, FMC1-LUC7L2, RAC3, GTSE1, HLA-DPB1, CYB5R1, NNAT, HSPB8, LAMP5, SCG5, CRIP1, SPINT2, MCRIP2, HAS2, DTL, BUB1B, LY96, SQLE, KRT18, FBLN5, SAA4, C11orf96, ELSPBP1, RGS4, COL3A1, AP3S1, BIRC5, ITM2C, INCENP, DOK5, FBH1, CEP55, BTG2, CYREN, TNFRSF9, EBPL, DSG3, APELA, DSG1, SELENOM, SERPINA9, CDKN1C, LRRN3, WNT16, CLDN11, VMO1, SPANXN3, AURKB, ART5, CHST8, COPS9, IFI6, RBP1, S100A6, HAPLN1, SF3B6, FOSB, SFRP2, CEBPZOS, DYNLT1, NSD2, ANKH, LGR4, IL11, CAV1, TPSAB1, MCM10, CCNA2, TRMT112, PKHD1L1, SEM1, POLR3G, KIF23, ATP5MG, S100A16, GADD45A, ACYP1, CDC25B, MALL, MYL12B, TBX3, TUT4, ALDH1L1, MYLK, POLD4, CLU, CNN1, SMIM30, ICAM1, FDFT1, EIPR1, EDN1, PPP4R3B, SNU13, SHCBP1, COL11A1, CDH8, PRR15, SHROOM3, ARHGDIB, AK1, OST4, GDF5, UCHL1, DDIT3, USP53, POPDC3, F3, NRK, CFAP298, LOXL1, RPL3L, FBLN1, PSG4, CHAF1A, PIP4P1, SLC7A7, SELENOK, G0S2, GPAT2, MT1X, NDUFB3, CYGB, FAM107B, BST2, YIPF5, S100B, CRIM1, BEX1, CHRM3, HEPH, MZT1, LPL, NKAPD1, GCN1, ATP5MF, PRR11, ZNF676, CAVIN3, EPYC, CDCA4, AHSP, CAPS, TMEM250, P3H1, CCL19, COTL1, CXCL9, HSPB6, MYL12A, FBXO5, CFAP20, CBR3, TFF1, FAAP20, PTX3, HAT1, SERPINB4, SFPQ, GLRX, COL4A2, TAC3, BORCS5, HES4, CDKN1A, CNIH4, ST6GALNAC5, CXCL1, LIX1, EFHD1, CCDC186, ATF3, UCP2, FOXC1, SLC7A5, ATP5F1A, EMC7, DACH2, SMIM26, POU2AF3, CKAP2, FGF2, H4C3, LBP, PDLIM1, DBF4, ZNF366, AOPEP, EYA2, PAXX, TMEM14C, ETV7, KRT16, MFAP4, CCL4L2, FNDC1, MEST, ACKR1, CLGN, NPY, TMEM59, PLAUR, TFF3, MT1F, PCSK1N, EPAS1, ECPAS, GALNT1, OTX2, MAFB, MFAP5, RIPOR2, DES, COMMD6, AKR1B10, XYLT1, ATP6V1G1, JCAD, CSTA, AKR1C3, DUSP1, CDKN2D, PENK, CKS1B, TK1, COL1A1, SOX17, HBA1, IL1B, KCTD12, RPL39, TPX2, NKAIN4, SMIM29, VPS29, PF4V1, BEX5, SCARA5, NFASC, CYCS, FTH1, RFLNA, STC1, QPRT, TP73, MARCHF3, PLK2, NEFM, RALA, RAMAC, ADGRL2, MRPS6, PSG5, KIF20B, CRIP2, DLX2, U2AF1, NPPB, ALDH3A1, TSTD1, FEN1, KRABD1, HTRA1, PLPP2, KCNG1, SULF1, KNL1, BIRC3, SETBP1, KMT5A, CXCL12, CD200R1, MATR3, ATP5ME, MTHFD2, PIP4P2, CREB5, NR2F2, MACIR, CKS2, FIBIN, GGH, ADAMTS1, MDH1, TRIM31, TAGLN3, ITPRID2, LIF, SRPX, INTS11, CCL11, ACTC1, MYBPH, MEGF6, GREM2, TM4SF20, ATP5IF1, ICE2, KNSTRN, TGFBR1, TPM2, NQO1, COXFA4L2, DNAJB4, HS6ST3, ELP5, HBD, HLA-DRB5, CCNB2, RIDA, NTS, FOXC2, COXFA4, RAD51AP1, TMEM263, RGS5, ATP5F1C, SOD3, HBB, SHISA8, RBP4, SOX9, CCN5, RASGRP1, SMIM11, C1orf54, CCL13, ARF4, GPNMB, CCL20, DMAC1, CDC42EP5, MYBL2, NDC80, CDKN2C, IL33, TRPM1, CD200, CDC26, FSCN1, TNF, MGP, DDIT4, RHEB, STEAP4, SHISAL1, PDGFRB, MYOCD, NAA38, EFNB2, SFTPC, FAM43A, PRELID3B, SUB1, ISG20, SUCNR1, AAMDC, SELENOT, MXD3, EEF1E1, CTSD, VEGFA, RPL13A, CGN, IFT25, EGLN2, LSM6, PMAIP1, MYH4, FMOD, ALDH1A1, KHDC4, WNT4, CYP2W1, NR4A2, HNF1A, SHISAL2A, CEBPD, CAVIN1, PRR16, LYPD6B, GJA5, MYL9, EGR3, LASP1NB, UBE2T, IRAG1, POSTN, RBP7, CCNE2, BCL6B, NLRP1, LCK, SERPINF1, UBALD2, STATH, CCL18, SLC7A2, PIMREG, SLC71A1, LAMC2, TACSTD2, LOXL4, SRSF9, ENTR1, PLAU, IL6, KPNA2, IL26, PDE1C, MMP9, LIMCH1, LUM, OSTN, MFGE8, NRN1, ATP5PF, CYBC1, H1-10, H2AC14, CH25H, PLAT, SHISA2, SUGCT, LURAP1L, CD22, LMCD1, ANXA1, AMIGO2, KCNV2, ATG101, DNER, PUM3, TESMIN, DLX5, NUF2, ERH, NRXN3, AK4, SOCS3, PRICKLE1, ARK2C, BAG2, HCLS1, PKIB, DUSP6, CENPE, MRM2, MANF, TSPAN2, QPCT, NDUFAB1, DDAH1, BGN, COL14A1, APOA2, NABP1, COLEC10, BTNL9, EGR1, UHRF1, PSMA5, FSTL3, PBK, BMP8A, AP1S3, UBL4B, HDHD5, HMOX1, COL1A2, NME3, MAP3K7CL, ZFP36L1, XRCC4, PTS, KISS1, MOK, C19orf33, TSEN34, CHI3L1, TIMM29, ARC, LBH, CCL5, TMEM98, PRDX6, TNS2, BLMH, ARHGAP29, GPSM2, EGR2, PTGS2, BMP4, MRPL17, ERBIN, CPA4, FHL1, GALNT18, KIF14, ATP5F1E, CPB1, IFT22, REEP5, SLC25A4, SCUBE1, CST2, COL8A1, ANKRD37, P3H2, RASD1, ERGIC2, GABRA2, ELL2, KRTAP4-12, GTF2A2, KHDRBS3, STRAP, PTPA, RAB32, JUND, GALNT15, ACTA2, RHOH, AGO2, ANTXR2, ATP5PO, MCUB, PRUNE2, AKAP12, RFC4, SNRPA1, MYO3B, NRG1, BUB3, SERTAD3, NUPR1, SLC25A5, COXFA4L3, PLPP4, TUG1, SELENOH, ELOA, PLAC8, A1BG, H2AC16, COL28A1, ATP2B1, ZC3H11A, SCN9A, SAG, ORC6, ADAMTS12, MRAP2, TRH, C1S, APCDD1L, SBSPON, TMEM88, RPL39L, RRAS, MT1M, PERP, COX7A1, NBDY, SFN, KMT5B, ID4, COX17, CA1, HSD3B1, OLFM2, KRTAP1-1, KRTAP1-5, H2AC20, TGFB2, UBE2J1, ADAM19, NDFIP2, FAM162A, RSRP1, MSMO1, HYAL2, PDZK1IP1, ST8SIA4, PDE10A, PDPN, EVI2A, CXXC5, ADGRL4, STK38L, SLIT3, PLK1, COL5A2, C1QA, KRT81, KRT7, PNRC1, CLDN4, MGST3, SAA2, AMTN, GAS1, ATP5F1B, GDF15, PFN1, PLOD2, CCK, CXCL6, ECM2, YBX3, EEF1AKMT1, INSL4, METTL5, ABCF2, RTF2, PLAC9, TMEM106C, HEYL, LYPD1, H3C8, CLDN6, MROH8, RCN2, WASHC4, MT1H, NOTCH3, LEP, LAMA4, MRPL58, PHLDA2, CREM, ATP5PD, IFI44L, KIF2C, ANKRD1, H1-1, TPBG, ESM1, THBS1, KIFC1, NAXE, TYMS, CCNB1, LAPTM4A, E2F8, BABAM2, TFAP2A, DIO2, SELENOS, MME, ALB, UBE2N, IGFBP5, PIF1, CLIC3, SLC71A2, PRSS23, PPP1R14A, BATF3, PYM1, GNAS, FABP3, KRT17, CCL7, ITGA11, ELF3, APOF, GLS, OXTR, BST1, NUDCD2, LEPR, ITM2B, FDCSP, CYP1B1, IGFBP3, SQSTM1, RSPO4, H1-3, DIRAS3, RHO, ITGA8, CCN4, MX1, KRTAP21-2, CCN2, ADAMTS5, WASHC3, BAALC, LRRC75A, PHOX2A, DEPP1, ATP5MC1, GABRD, RPTN, C11orf87, KCNK6, CD24, CHAC1, SOX11, SPINK6, MFAP2, SERPING1, ANXA10, KRT10, CTHRC1, CCN6, CDCA3, ALDH1A3, ACAN, MEOX2, PARM1, GNAT1, EGFLAM, AQP1, COL5A3, SERPINH1, DMAC2, ADIRF, HSPA2, CEBPB, ALOX15B, HHEX, NME1-NME2, PLAAT2, PAPPA, GNB2, CDCA2, SGO1, PEG10, RRAD, EEF1AKMT2, SELENOP, CGA, MTFR2, TMEM119, NGF, SDIM1, PRDX1, SKA3, ATP5F1D, ACKR3, ALKAL1, DNAJB9, MINDY2, CYSTM1, KCNMA1, PODXL, PTPN7, SPRY1, ARSI, TNFAIP2, PALMD, TRAPPC4, SOCS1, NCAPH, SCRG1, CXCL11, KIF11, BARX1, GSN, ZFP36L2, ALYREF, NRG2, MGST1, SEMA6B, ASS1, ATF4, JPT1, HMGA2, LY6K, CD9, LMNB1, SLPI, IGF1, PI16, KCNJ13, NNMT, GPX1, AQP3, SORBS1, HYLS1, EMP1, RNASE7, SRPX2, LSM8, NPW, NTN4, SPINK4, MXRA5, LNPK, RNF175, CFAP36, GMNN, MMP2, CXCL3, FOXD1, RPL22L1, STMN2, SELENOW, ANXA3, STMP1, NBPF10, SCT, USH1C, ZG16, SRPRA, KISS1R, THBS2, IFIT1, SKP1, TZMP1, TUBA1A, SCG3, CA12, SLITRK4, CCNF, PALM, SCG2, HMMR, RAMP1, SLC1A3, RGS2, ATP6AP2, HSPB3, TNFSF4, JCHAIN, KCNE4, C1R, NOP53, IDI1, PGC, ZFP36, ISLR, CDA, SOST, HACD2, CPE, NEIL3, MUC2, IRX3, VTN, SYNE1, SYNPO, SEC11A, CKAP2L, KAZALD1, NSD3, CYP3A43, RGS16, PLD5, PDCD1LG2, RTL8B, ATP6V0E1, CRLF1, CTSC, TM4SF1, CHL1, TNC, TXNRD1, LRRC17, PLGRKT, RAB33A, KRT2, NPC2, PAPPA2, POU2F2, THY1, CCL2, LMO2, RNF7, CCL4, RAC2, CYB5D2, PI3, GINS2, CYBA, METTL26, SCGB3A1, CAMK2N1, BRINP1, MYL7, HES1, CCL26, LCN2, INMT, CSGALNACT1, PLN, SVIL, FLNC, GNG5, SPRY2, CLDN14, CSTB, MAD2L1, PLPP5, HSBP1, PPP4C, IL18, MGST2, CLDN1, APOE, SPINK1, H2BC12, KCTD20, RPS7, ESCO2, MDH2, ACAT2, MDM2, SEL1L2, NDUFA12, MMP24OS, PDGFRA, ENPP1, NUP37, TPST1, DOK7, LRRC15, CSF3, FMO3, OR56B1, ANOS1, TMPO, IL13RA2, FLG, CFD, TCEAL9, TRIM58, MYC, IFI27L1, CST6, FN1, ATOH8, RTL8A, CCL1, SLF2, PCP4, OCIAD2, BAMBI, SLC3A2, RACGAP1, MEDAG, PRSS2, TNFSF11, NUAK1, TUBA1C, LIMS2, APOLD1, PRRX2, ARF5, ACTB, PPBP, KRT34, NDUFV2, ERG28, ARSJ, MSC, CD7, PTGDS, ABI3BP, PLCG2, RGS18, CAVIN2, CHN1, ELN, KIF20A, NDUFAF8, SELE, URAD, COL5A1, RSAD2, RPL7, WNT2, S100P, SRI, SDHC, STC2, KDELR2, ATP5MC3, KIF4A, CARD19, VSIR, SFRP1, LY6G6F-LY6G6D, OLFML3, KDELR3, INHBA, FILIP1, PCDHA12, VCAM1, CNTN1, HOXB2, ELOC, FILIP1L, LMOD1, HIGD1A, CIBAR1, PRSS21, FNIP2, ARPC1A, RRAS2, ARL6IP1, H1-2, COMT, KRTAP2-3, MT1G, NOG, DAB2, KLF6, CXCL8, CEACAM16, SLC35B2, IL32, A2M, SGCD, FGF5, BARD1, ABRACL, ADM, UAP1, CALB2, HJURP, INSIG1, RACK1, PPME1, H3C2, NTRK2, CDKN3, CYP24A1, JDP2, CDKN2B, MLLT11, S100A4, HDGFL3, RFLNB, HGF, IMPA2, CXADR, OLR1, IFIT3, MIF, ITGA10, GLMP, PCNA, CD74, SCIN, IGFBP6, PRC1, SERPINE1, CXCL2, TBC1D4, AK6, SLC44A4, ABCA8, RPL23A, PI15, LRP1, H2AZ1, TNNT2, SYCE1, TNFAIP6, HS3ST1, SNCA, MCAM, DUSP14, ARLN, GREM1, RPSA2, TGFBI, ATP5MK, EEF1A2, SLC12A8, ENPP2, SYNM, DPH3, CALM2, RPS17, FAM111A, NES, EBF1, RAB4B, ERO1A, IQGAP2, HLA-DRA, SERINC2, AURKA, FOXA2, MIS18A, UCHL3, CTSF, CENPV, TRIR, P3H4, BMP2, TRIB3, FOXE1, FADS3

Column: sxae063_suppl_supplementary_table_s4.xls-Sheet1-Symbol
Genes (1375): FABP5, DEFB106A, CCL27, RBP4, ITGB2, CDK4, TGFB3, FCGR3A, CCL4L2, DCD, IL4, IL3RA, BMP1, PTGER1, SFTPA2, TRIM27, PLCG2, C5AR1, NPPA, TLR4, VIP, EPOR, NCR2, OGFR, COLEC12, AKT3, RLN3, VEGFB, ULBP1, TKFC, CTSB, DEFA6, MAPK3, CNTF, PLXNB3, JUND, DEFB1, SCGB3A1, ADRB1, MASP2, CXCL11, TCHHL1, PSMB8, IFNA13, IL36G, BECN1, MC2R, CKLF, CALR, PLXNA4, RABEP1, NFATC4, CCL19, CD244, NTF3, OXTR, CCN1, AGTR2, FCGR3B, FURIN, S100A11, CCL26, IGK, DKK1, CIITA, IL27, CCL15, PPP3CB, IFNG, GREM1, QRFP, GHRH, LYZ, PTPN6, FABP3, PIK3CD, SHC2, TNFRSF21, RLN2, BMPR2, SOCS1, CD1B, IL4R, IL31RA, RXRG, CMKLR1, NR1D1, PGLYRP1, PCSK1, S100B, FGF8, PDYN, DAXX, CXCL12, TRH, C3AR1, ACVR1C, MMP12, HLA-G, IL5, NAMPT, SPAG11B, KL, PPP4C, SCG2, TAP2, GDF6, BMP2, AZU1, TAPBPL, ANGPTL6, IL18R1, GMFB, LTA, CXCL8, PI3, IL20RA, GIPR, ADCYAP1R1, IGF1R, DEFB107B, C5AR2, EPPIN, PGF, INS-IGF2, NCR1, PTGDR2, CDC42, NMBR, CD3G, TNFSF10, SEMA6C, SEMA3A, HTR3B, NCOR2, CGB7, S100A16, DEFA5, SDC3, CXCL10, CDH1, PPIA, CXCR5, CHUK, SH2D1B, TNFSF8, DEFA1, BCL10, HSPA1L, MC1R, KLRD1, ANGPTL4, BID, NGF, NPPB, HSPA5, GPI, IL15, SEMA3C, PTN, KIR2DL2, TXK, FGFR3, VIPR1, XCR1, INPP5D, APOBEC3F, IL22RA2, NOX1, TNFRSF13B, DEFB112, PLAUR, EDN1, IRF1, DEFB131A, KIR3DL3, CD86, PLXNA1, PML, RBP1, PRLH, SSTR2, FLT3LG, IL17F, UCN2, HDGF, NFYC, RAET1E, SEMA6A, APLNR, S100A12, RAC2, FGF22, PDGFRA, AVPR1A, AEN, LIF, CD1D, FGF3, GAL, HNF4G, MPO, TNFRSF1B, ECD, KRAS, CLEC4M, ALB, PPP3CA, DEFB103A, ELANE, SEMA4G, HSPA6, DEFB119, SERPINA3, CD40LG, RBP7, XCL1, HLA-A, TRAF3, IFI30, SECTM1, CALCR, GH1, HSPA1A, MARCO, FCGR2B, IFNK, HLA-DQA1, ANGPTL7, PF4V1, SCT, GAST, TNFSF13B, INSL4, NR1I3, ADM, NR0B1, MASP1, NFATC1, LCN12, UTS2, SEM1, HLA-DRB5, SSTR5, RAC3, SEMA3D, CXCL3, DEFB136, DEFB4A, CTSG, GPER1, TSHB, IL6ST, CST4, GCGR, MET, PGC, TNFRSF17, MDK, MAPT, IL1A, UMODL1, SYTL1, HSPA2, RETN, BACH2, CGB8, CAT, CARD11, PLXNA3, NMB, DEFB104A, IL13RA2, JAG1, REG1A, FAM3D, CXCL13, GNLY, TNFRSF10A, PDIA3, PTGER3, TSHR, CXCL5, LOC102723407, ARAF, FGF9, IL1B, S100G, SFTPA1, AGRP, CXCR2, APOD, HSPA8, LEPR, MIF, ADIPOQ, NEO1, SEMA4F, TNFRSF8, IL17RC, MLN, PRDX1, SLC40A1, ELN, PAEP, PSMD1, GUCA2A, PSMD2, NCK2, GDF15, KCNH2, TGFBR2, PSMD10, CRH, CANX, HSPA4, S100A1, PLAU, PDGFD, NR2F1, DEFB129, NFAT5, PROK1, HCK, NR2E1, TAC1, TNFRSF25, CBL, ACTA1, HLA-DQA2, OGN, SKIC2, PLXND1, CSPG5, GIP, IL25, IFNE, CCL18, UTS2B, GNRHR, GNRH2, ADIPOR2, MAP2K1, MC4R, CR2, IL22RA1, CRLF3, DEFB132, CRHR2, SCTR, BPI, PSMC6, CALCB, EPO, IL17C, DEFB130B, HLA-DRB1, OASL, EGF, TAFA4, TOR2A, CCR1, HLA-DPA1, CRLF1, RHOA, S100A5, UCN, TAFA2, AMHR2, DEFB123, AGER, AMBN, DEFB114, CHP1, HLA-B, ANGPTL3, APOH, FGF20, FYN, CGA, ICAM1, DUOX2, IL23R, CD70, KLRC2, S100P, GDNF, EPGN, LTB4R2, SHC1, HLA-DMB, SORT1, FGF19, ICOS, PTPN11, GREM2, VEGFC, CCL17, PNOC, IL20RB, GLP2R, CMA1, CGB2, PSMD14, PRKCG, ARG2, PIK3R2, IFNA1, ENDOU, NR3C1, TFRC, RXFP1, AVPR1B, SLC22A17, EDN3, TNFSF13, S100A2, SEMA5A, IFNA6, CMTM1, DEFA3, A2M, CORT, LHB, MX2, PRF1, CRABP1, CCL5, NTF4, PPARA, AHNAK, RAET1G, AMH, OPRD1, S100A3, IL7, NFYA, NCK1, NOS2, TNFRSF12A, BPIFB3, LHCGR, IFNL3, CRHR1, NCR3, NR4A3, IL24, PSMD8, FGFR4, LEFTY2, PTHLH, TNFSF14, AVPR2, VEGFD, BIRC5, S100A6, DEFB118, VAV3, MAP3K8, FGF16, ELAVL1, SEMA3G, NRTN, DEFB126, SH2D1A, ZC3HAV1L, EIF2AK2, TUBB3, PSMC5, NRAS, PDF, CCL11, IFNGR1, IFNAR2, CAMP, SYK, NRP1, ANGPTL5, DEFB125, TNFRSF18, BMPR1B, CD81, ROBO1, TGFB1, SAA1, SEMA6B, GDF11, INHBA, KLKB1, CMTM4, CCR9, LGR5, CACYBP, TYMP, CCR7, MX1, NR5A1, LCN15, BMP15, TINAGL1, IKBKG, IL27RA, TNFRSF9, NR1D2, NFKB1, FLT4, PTK2B, CD28, FGF12, IFNA10, DEFB127, NR2C1, NRG4, APOBEC3A, OBP2A, IL1RAP, IFNW1, IFNLR1, CD19, NGFR, IL32, GHR, MTNR1A, OPRK1, LTBP4, CD4, FGF4, BPIFB1, CCK, CNTFR, BLNK, BPIFB6, PRLR, TNFRSF10D, TCF7L2, CSF1R, OXT, FGF10, GALR2, NR2E3, RIGI, TNFRSF1A, TAP1, AIMP1, CXCL9, PPY, AP3B1, SLC10A2, FGF5, CD74, CCN2, SDC4, NOX5, FABP7, IFNA2, JAK1, IFNA8, F2RL1, CD3D, IFNA16, CSK, PDIA2, APOBEC3C, LTBP2, TGFB2, NRG1, SDC1, HNF4A, SHC4, PTGDS, DDX17, HCST, VAV1, SPINK5, HLA-C, S100A7, CCL28, AREG, CD320, TG, NR2F6, LILRB3, CCL23, ACKR4, PLAAT4, GCG, KDR, TMSB15A, CCL21, BTK, PSMD11, TMSB4X, NUDT6, CHIT1, OPRL1, PPP3CC, ANGPT4, SLC29A3, TNFSF12, DEFA1B, PSMC4, SLC11A1, TAFA3, TAFA5, VEGFA, CD14, CD247, EGFR, ERAP2, FABP9, ESRRA, AKT2, IL38, MICA, PTH, FAS, ANGPT1, EDNRB, NR2C2, ADAR, CD22, SEMG2, CSHL1, SERPIND1, PPARG, PTPRC, IL18, IL10RA, AQP9, APOM, TACR1, RELB, IL31, TXLNA, LACRT, SHC3, IL21R, STAT1, ACVR2A, PDGFC, PLXNA2, IFNAR1, PIK3R1, ISG20, ISG15, WNT5A, LIFR, CCL13, IFNA4, CMTM2, TRIM22, GZMB, LCN9, SLURP1, ULBP3, CYBB, KIR2DS1, S100A13, HLA-DRB3, MPL, PROK2, LTF, BPHL, NR4A1, HLA-DMA, LRP1, IFNGR2, DEFB108B, CCR6, FSHR, IKBKB, LYN, ROBO2, PSMD6, S100A9, FPR1, DEFB130A, LGMN, PLXNC1, RASGRP3, IL11RA, PGRMC2, PRKCA, IFNA5, PGLYRP3, BPIFB4, NR3C2, GLP1R, CRIPTO, CHGB, TMPRSS6, INSR, BMP7, MSTN, PDK1, MAP2K2, ANGPTL1, CHGA, TAPBP, NTS, GDF3, CD209, DHX58, PLCG1, BMP10, STAT3, RBP2, DCK, CD8B, ANGPTL2, DEFB135, PAK4, TNFSF9, GRN, PIK3CA, LTB4R, R3HDML, BMPR1A, PPBP, MR1, STING1, SEMA3F, PPP3R1, GNAI1, S100A14, CCL16, FGFRL1, DEFB103B, CALCRL, LGR4, LIMS1, PSMC3, ABCC4, TPT1, PENK, GDF2, TIE1, THRB, TBK1, IL1R1, PDGFRB, IL17RB, IL36B, MCHR2, WFDC2, CCR4, C5, FGR, CCR3, CXCR4, SEMA4D, EED, RXFP2, PRL, CLCF1, CSF3, NRG2, CGB3, TEC, SOD1, CASP3, RARA, STAB2, IL15RA, TAFA1, IFNA17, MAPK14, CSF2, ANOS1, IL17RA, FGF1, LTBR, RETNLB, BPIFB2, TNFRSF10B, IL36RN, SH3BP2, PGLYRP4, LCN8, BPIFA3, THRA, IFNA7, RNASE3, PAK5, CRP, BDNF, PSME2, RAET1L, BRAF, SLIT1, PI15, IL13RA1, DLL4, FGF14, ESR1, ISG20L2, RARB, OSGIN1, PTX3, CSRP1, CXCL6, FABP4, IGH, CCL4, RXFP3, FCER1G, OBP2B, TNFRSF19, BMP4, MAPK1, PRDX2, DEFB131B, CCL1, GHRL, GDF9, LBP, NR1H3, LEAP2, FLT3, TRPC4AP, KIR2DL5A, LMBR1, RELA, NPPC, CXCL16, IL10, IL36R, NR1H4, PLSCR1, STC1, NR6A1, APLN, VTN, DEFB124, MIA, PPP3R2, UCN3, OAS1, CXCL2, CHP2, UBR1, JAG2, NPY, KIR2DL1, HSP90AB1, PROCR, MLNR, TNFRSF13C, LMBR1L, IAPP, KIR2DL4, ZC3HAV1, PIK3R3, CETP, NFYB, KLRC4, LCNL1, INHBE, GALR3, ACTG1, HTR3D, CTSL, LPA, VDR, ZYX, CRLF2, IFIH1, GDF10, LCN6, SEMA5B, TRHR, DEFB4B, TNFRSF4, FABP6, ECPAS, OSM, S100A8, ACKR1, MSR1, HLA-F, ANXA6, TNF, TLR1, GPHA2, SLIT2, TYROBP, PCSK2, AGTR1, DEFB115, LANCL1, FABP2, FGF6, UNC93B1, ARRB1, LALBA, LOC102724971, SEPTIN7, IL23A, NFATC2, NDRG1, CSF1, CYSLTR1, ORM1, PSMC1, IL17D, NOD2, GHSR, HTN3, SEMA3B, ADRB2, JAK2, LECT2, GDF1, DEFB110, IL2RA, PIK3CB, DEFA4, CCL8, HLA-DRA, NENF, SEMG1, LEFTY1, DEFB105A, IRF7, PDCD1, RFXAP, ACVRL1, DEFB134, CSF2RB, IL13, HAMP, PTH1R, NFKBIE, CCR10, CCL7, CREB1, IL21, RORB, CBLB, CDNF, FGF13, KIR2DS4, PGLYRP2, TNFSF15, KITLG, CCL3L3, PMCH, GKN1, IL2RG, NFATC3, SEMA3E, IL12RB1, CLDN4, SEMA4C, IREB2, PSMD4, ESM1, GFAP, RNASE7, PDGFB, PTH2, FOS, FGFR1, DEFB128, RASGRP1, HTR1A, CCN3, TPM2, IGL, PTH2R, ILK, ARTN, CXCL1, TNC, BMP6, CLEC11A, SFTPD, PSPN, TEK, RBP5, KNG1, FIGNL2, CMTM6, TLR7, IFNA21, GDF5, LGR6, IRF9, CXCL17, TNFSF18, KIR2DS5, TANK, TMSB10, IDO1, MYDGF, RORC, TNFRSF11A, CD48, CBLC, BPIFA1, LCK, TFR2, ICAM2, APOBEC3H, ADIPOR1, PRKCB, IRF5, CCL22, HLA-DQB1, PTGER4, VIM, LCN1, IL17B, CMTM3, ITGAL, CD79B, CMTM8, IL1R2, INSL6, IL7R, NFKBIB, SOS1, CSF2RA, HJV, FGF23, FGF11, RABEP2, CCL25, GBP2, GPR32, SP1, CMTM7, OSTN, NRG3, MAPK8, TGFA, CGB1, GH2, LTB, SST, BMP3, INHA, CCL14, RSAD2, EBI3, RXRB, AKT1, RLN1, CYLD, FCN2, CD79A, TLR3, FGF17, VIPR2, PDGFRL, PSME3, STC2, XCL2, LCP2, HBEGF, TLR2, KLRC1, PIK3R5, IL17RD, IL36A, ACKR3, DMBT1, GRP, FAM3C, SBDS, FGF18, SEMA4B, LTBP3, TNFSF11, IFITM1, MICB, HRAS, HSPA1B, MCHR1, DEFB105B, OSMR, SEMA4A, CD72, MALT1, CRABP2, FGFR2, ESR2, S100A7A, HSP90AA1, PLXNB2, IL2, WFIKKN1, ESRRB, KLRC3, PTGDR, CD1C, DEFB116, HLA-DRB4, AR, CCRL2, NLRX1, PTGFR, OPRM1, GPHB5, IL18RAP, PF4, LAT, SPP1, RARG, TNFRSF11B, HDAC1, FGF7, FAM3B, IL9R, ROBO3, RXRA, CXCR3, INS, CSH2, ACVR2B, TNFSF4, RFXANK, CCL4L1, NFKBIA, PAK6, FSHB, HDGFL3, HTR3A, MBL2, DEFB121, TNFRSF6B, RORA, TK2, PSMD7, ACVR1B, PROC, THPO, CXCR1, THBS1, BPIFC, SEMA6D, PAK2, IL6R, NFKBIZ, FCGRT, RFX5, MAVS, NR4A2, PTK2, PTGER2, PRLHR, CTLA4, AMELX, GRB2, AVP, NOX4, IL2RB, DEFB113, OLR1, IL9, SDC2, PTGS2, ESRRG, IL5RA, ZAP70, CCL3, PAK1, JUN, IGF2R, TMSB4Y, APOBEC3G, CX3CL1, NR2F2, INSL3, CGB5, SLPI, SOS2, IL17A, VGF, CSH1, IL33R, CD1A, CD8A, IL22, PMP2, IL17RE, B2M, PSME1, VCAM1, BMP5, TSLP, CALCA, IL19, IL12B, HLA-DPB1, ADA2, IL11, CELA1, LCN10, HLA-DOA, INHBC, IFNB1, IFNL2, ADRM1, NPFF, S100Z, GRAP2, IGF1, PTAFR, ULBP2, IL3, SSTR1, RAF1, NPR1, TGFBR1, LTBP1, IL37, CCL3L1, FGF21, CSF3R, NR5A2, IL12RB2, SEMA7A, PGR, GPR33, RAC1, MMP9, CMTM5, PLTP, ITGAV, FPR2, COLEC10, CTSE, MANF, AGT, POMC, GMFG, GSK3B, PRTN3, TGFBR3, SRC, IFNL1, CD3E, NR1H2, TRIM5, FGA, PSMD5, IL12A, HMOX1, MUC4, KIR2DS3, BMP8A, IL34, RNASE2, PLXNB1, TLR8, GNRH1, GRK2, CX3CR1, ADM2, TNFRSF14, HLA-DOB, ERAP1, DEFB104B, HTR3C, MTNR1B, ACKR2, EREG, CD40, IL10RB, KIR3DL2, IL26, PSMD13, CRIM1, CRIPTO3, MC3R, BST2, CCL20, NR1I2, NDP, MUC5AC, IGF2, CYSLTR2, TNFRSF10C, BTC, HMGB1, LEP, PLA2G2A, BRD8, FGF2, PAK3, CCR5, CTSS, CCR8, BPIFA2, DES, PYY, PSMD3, ORM2, TNFAIP3, ACO1, NOX3, LCN2, HTR3E, NOS1, SAA2, HFE, CCL2, S1PR1, INSL5, DEFB107A, RNASEL, PSMC2, S100A10, IKBKE, PRKCQ, GPR17, ENG, LRSAM1, NRP2, NEDD4, GALP, GHRHR, C3, SPAG11A, IL33, F2R, TMSB15B, CCL24, NPR3, CXCR6, ITK, HLA-E, FABP12, FLT1, IRF3, IL1RN, DEFB106B, VAV2, UBXN1, IL16, DUOX1, BMP8B, NR0B2, HTN1, NOD1, PIK3CG, KIR3DL1, FASLG, AZGP1, TYK2, C8G, NODAL, BCL3, HRG, INHBB, EDNRA, HGF, CTF1, KLRK1, EDN2, SOCS3, CD1E, MAP3K14, CXCL14, IL20, IFNA14, PDGFA, PPARD, IL6, S1PR2, REG3G, CER1, KIR2DL3, GDF7
